Gene lists read by software from the paper's tables and supplementary files (Rummagene). Names were converted to human gene symbols, whatever the organism studied; row order is not kept.

Genes (10): FABP7, FASLG, HBP1, HMGCR, PDCD4, PTEN, RECK, SMAD7, TFDP3, TIMP3
Column: fmed-07-00007.nxml--Targets
Caption: under regulation of miR-21 [Figure 1B; (11)], however, relatively few have been experimentally validated (**Table 1**)  Reported gene targets known to be regulated by miR-21FASLGPTENTFDP3HBP1HMGCRFABP7HIF-1aPDCD4PPARαTGF-βSMAD7IL-12RECKTIMP-3

Paper: PMC7005070
